Paper: PMC5599759
Source: Rummagene, which extracts columns of genes from supplementary tables. Genes are given as human symbols even where the study used another organism, and not in the table's order.

Column: e00463-17.nxml--NE_protein
Caption: we performed an overexpression screen with a series of hemagglutinin (HA)-tagged human NE proteins (**Table 1**)  Membrane-associated NE proteins analyzed in the overexpression screenSUN1SUN2NET26NET39LUMALMNAEMDEMDΔLEMLBRLULL1TORSATORSA-EQTSPAN5TMEM53LAP2βNURIMUNCLNET3NET31
Genes (13): EMD, LBR, LMNA, PLPP7, SUN1, SUN2, TMEM14C, TMEM209, TMEM43, TMEM53, TOR1AIP2, TSPAN5, UNC50
